Paper: PMC8791933
Source: Rummagene, which extracts columns of genes from supplementary tables. Genes are given as human symbols even where the study used another organism, and not in the table's order.

Column: 41598_2022_4817_MOESM4_ESM.xlsx-PAX7_up-Unnamed_1
Caption: PAX7 target genes used to calculate the PAX7 score are listed in Supplementary Table **S4**  Supplementary Table S4
Genes (318): SYCE2 TCERG1L RFWD3 CDCA5 RBL1 WDR31 MBOAT1 DCK PSIP1 ENTREP2 H2AC13 CAD CDC45 IGSF3 SUV39H2 PPIH SLC8A1 NCAPH IQGAP3 POLE2 ERCC6L CIP2A MCM10 CCDC138 IRS1 CNOT9 PDE4D FAT4 H2AZ1 KCNK5 MBD4 FANCD2 OSBPL6 SGO1 CENPE SPARCL1 VSTM4 PRTG CKS2 NCAPG AHR MYF5 MSH6 EPOR REEP2 CPT1A HMGN2 AURKB CLCN5 COL26A1 DNA2 DLGAP5 ESPL1 TMEM171 RAD18 MACIR MAGI1 DBF4 SLC37A2 DSN1 PHC1 KIF11 FZD4 TTK AGTR2 H2AC11 FMO1 UNC119 LRRC17 ACTL6A TMEM54 MCM3 SKP2 SLC25A13 PFAS CENPF CRLF3 CDC25C IFRD2 DDX11 GNAI1 PACRG CCNA2 NUSAP1 PDSS1 WRAP53 HROB SYTL2 FANCA LRRN3 CPA5 ATP2B1 CEP55 RAD54B FOXM1 TMPO LMNB1 PLK4 CYFIP2 JPT2 SPC25 VAT1L CHTF18 KIF22 RACGAP1 ASPM GCHFR KIF18A SMS PRR11 H2AZ2 CENPI CAP2 RAD51 SEMA3E IDH2 GCNT1 TACC3 PLCB4 KIF20B MERTK LIX1 NCAPD2 TK1 POLD2 PPIL1 MYH10 DUT CTSC ZMYM3 TFAP4 FOXO4 AURKA MEAF6 NETO2 PASK CCNE2 SPAG5 FEN1 HMGB2 CPA4 INTS7 NUP43 DMRT2 POPDC1 ARMCX2 CKAP2L GSR SIX2 IL18RAP FNDC4 NEIL3 EXO1 PAXIP1 FITM1 NPNT MCM5 MNS1 CASP7 LRP12 MTHFD1L PRKCH LBR CCNF CHIC1 BLNK MIS18BP1 SUV39H1 MCM7 PBK PRIM1 CNKSR3 HJURP AHCY HIRIP3 IL13RA1 POLA1 H1-1 CNKSR2 CHEK1 DNMT1 TPX2 GRIK1 CDC20 SGF29 CCNB2 PLK1 MELK WASF1 SOX12 MED30 MCM6 DTX4 PARM1 U2AF1 H1-5 CNIH2 CCNB1 CDCA2 ARHGAP19 SMC2 RPS6KA6 CHD7 SPTSSA SMCHD1 FBXO10 ZNF704 KNTC1 ANLN NSL1 CENPN LGR5 KIF20A PPAT JAM3 PROX1 BUB1 CCDC15 CDCA7 SGO2 TJP2 GJC1 MTHFD1 KIF18B CENPM TROAP L3MBTL2 NMRAL1 KIF23 PHEX NTN1 ELOVL6 DEK NUP160 DPY19L3 CCNE1 PARPBP STMN1 CEP72 NUF2 ALMS1 DCAF4 RRAGB ELOVL3 H1-10 ZWILCH TYMS ESCO2 RPA2 POLA2 POLD1 GCNT4 H2AX NCEH1 PRPS1 CDK1 EML4 MCM4 RFC5 BEND6 BRIP1 TOP2A PPP2R1B FBL TRO DCTPP1 DOCK10 SKA2 STX11 DCPS IL33R BUB1B CEP41 NCAPD3 TRIM37 KIF15 STON2 POLE GXYLT2 CDCA8 SLC16A12 MAD2L1 PEG3 TIMELESS KNSTRN PIMREG BIRC5 FBXO5 MTBP BLM CEP57L1 PCNA NET1 SERTAD4 TBL1XR1 SPATS2L CHAF1B FIGNL1 SLC43A3 NEK2 DTL FOXO1 ASF1B MC4R ECT2 POC1B CENPA CDC6 KIF2C MCM8 SYT17 EME1 SEMA6B MCM2 PTPRD MYBL2 GRB10 SYT7

Column: 41598_2022_4817_MOESM4_ESM.xlsx-PAX7_down-Unnamed_1
Caption: PAX7 target genes used to calculate the PAX7 score are listed in Supplementary Table **S4**  Supplementary Table S4
Genes (349): PLET1 SCAMP5 DERL3 OSGIN1 IL4R GDPD5 SERPINB1 ADAM12 CDKN2B DDIT4 LIMS2 IRF5 CNOT12 BMAL1 FXYD5 OAF GJB3 STEAP2 NT5E GNG11 ACTN1 NBEAL1 ATP9A PTGS2 TNFRSF11B CD300LB TSLP LRP1 PLSCR4 INSIG1 SLC1A3 KIF1A MSRB3 SPSB1 HTRA1 GALNT18 ACE FGF2 TMEM59L PDE7B SQOR NGF P4HA1 PDE2A NKD2 MCAM EPHX1 THBD BHLHE40 DUSP1 CCL2 ABCG1 FICD SERTAD2 NFATC4 INHBA GREM2 ABCC1 ADGRE5 SHROOM3 CLCF1 BDKRB1 SLC15A1 PLS3 RET MEOX2 PCSK6 SLC41A2 PDLIM5 GSS LHFPL6 SLIT3 GAS6 LGR6 PKP1 MOXD1 UNC13C GFPT2 MGLL FNDC3B ADM LRIG3 PEAR1 MRC2 MYOT DGKG GADD45B EDN1 HBEGF TM4SF1 HYAL1 BACE1 IGFBP5 TSPAN17 RAB3B IGFBP2 PLXND1 PPBP PENK UNC5B PLXDC1 ARRDC3 TLL1 PLIN2 ORAI2 MICALL2 TGFBI CAPG P4HA2 SLC39A13 KCNN4 TFPI2 MB SORBS1 TMEM150A PDZRN3 STC1 MAN1A1 CDH5 SESTD1 BMP1 ANKH CCDC80 TIMP3 MAFK LOXL3 LRRC32 HES1 EMILIN2 LOXL4 C1orf198 ENTPD1 NEDD9 THNSL1 FBLN2 ENTREP1 FAM20C PORCN EMCN PTGES SNX18 FHL2 ENDOD1 ITGB8 MGST2 TIMP2 CA13 SH3RF2 IFITM3 IFRD1 TTYH1 S100A4 RND1 FRK CD34 ARC ADAMTS12 TNFRSF1B PDE8B CRY2 LITAF FGF10 IFNGR2 CSGALNACT1 FABP7 ATP1A2 PALMD OSTM1 TMCC3 NUP210L RUSC2 PRKCA EREG RORA ATP1B1 MRTFA CTSH LRTM1 NDEL1 DDAH1 IER5 RBM47 SMAD6 NPTX1 COL15A1 SNX7 CACNA1C CCN1 ITGA11 P2RY2 ITPR1 JAG1 MFAP5 NUAK1 TMEM37 LIMK1 CLDN15 NNMT NKAIN2 TEC PLEKHG3 DCN ZSWIM6 SERPINB6 EPHB6 TNS2 VDR MMP14 FGF7 SNAI1 SLCO2A1 TECRL CCDC9B FGF18 FGD3 ITGB5 PLA2G4A NUPR1 RNF19B NYNRIN PRRX2 VAMP8 TRAF1 RASGRP3 HOXC13 DPT SNX9 FOXS1 ACTG2 MGST1 EML1 LGALS9 CSF1 CMKLR1 STEAP3 HMOX1 SLC6A12 ITGA5 MGP NIBAN2 ITGA10 RELT HSPB7 FOXF2 ECM1 CCL17 GPR176 UBE2Q2 HCK CCL7 EGR2 RASSF8 PDGFB STAT6 FHL1 GLP1R CPNE2 TAC4 DISP2 CTSD ADAP2 TTC39B FHDC1 CX3CL1 TBC1D2 IL36R KISS1R MXRA8 SAT1 SLCO4A1 TBX18 USP2 ANXA3 CD248 CREB3 CNN1 CCND1 LATS2 SMAD7 CCN4 PDE3A AEBP1 KIAA1671 ABTB2 PGF ZDHHC14 FOSB MYLK TAGLN NRP1 NOD1 LTBP2 GSTO1 FBLIM1 FOSL2 NCALD ACVRL1 MAP6 EFNB1 ATP2B4 LAD1 SETD7 RDH10 GBP6 ITGAV HSD11B1 FSTL3 AKAP12 COL1A1 PPP1R13L AMPD1 PPP1R14A NR4A1 LAMA5 TGM2 VAMP5 FMNL3 DCUN1D3 TGFB1I1 CAMK2A AMOTL2 RGS16 POR TNFSF15 B4GALNT3 RAB21 LOXL1 ARSG ANGPTL2 SERPINE1 NR1D1 ZC3H12A COL4A2 PPP1R27 MYLK2 PDIA5 KLHDC8A TNS1 APLN IGFBP7 TGFB2 FSTL1 DOK1 NOX4 IL17RA PTGS1 CGNL1 CCN2 TF

Column: 41598_2022_4817_MOESM3_ESM.xlsx-DUX4_signature_genes-Unnamed_1
Caption: increased number of expressed DUX4 target genes per sample (Supplementary Fig. S2, Supplementary Table **S3**)  Supplementary Table S3
Genes (40): ALPG TRIM43 TAF11L12 TRIM43B PRAMEF12 PRAMEF4 TRIM51 CCNA1 PRAMEF17 PRAMEF10 RFPL2 KLF17 HNRNPCL4 ZSCAN4 SLC34A2 PRAMEF8 HNRNPCL1 LEUTX PRAMEF1 PRAMEF2 TRIM49C PRAMEF11 KHDC1L PRAMEF14 TRIM49B MBD3L5 ZNF280A ZNF705G MBD3L2B KDM4E PRAMEF6 MBD3L3 TRIM49 PRAMEF9 PRAMEF7 RFPL4B PRAMEF19 PRAMEF15 TPRX1 MBD3L2

Column: 41598_2022_4817_MOESM3_ESM.xlsx-DUX4_signature_genes-Unnamed_2
Caption: increased number of expressed DUX4 target genes per sample (Supplementary Fig. S2, Supplementary Table **S3**)  Supplementary Table S3
Genes (39): PRAMEF7 PRAMEF6 MBD3L2B ZNF280A TRIM43B PRAMEF9 KDM4E MBD3L2 ZSCAN4 TRIM51 ALPG PRAMEF8 PRAMEF12 RFPL2 HNRNPCL1 RFPL4B PRAMEF14 PRAMEF19 LEUTX MBD3L5 PRAMEF15 PRAMEF17 ZNF705G SLC34A2 PRAMEF2 CCNA1 PRAMEF4 HNRNPCL4 PRAMEF10 KLF17 TRIM49B PRAMEF11 PRAMEF1 TPRX1 TRIM49 TRIM49C KHDC1L TRIM43 MBD3L3
